Gene lists read by software from the paper's tables and supplementary files (Rummagene). Names were converted to human gene symbols, whatever the organism studied; row order is not kept.

Genes (5): SLC1A6, SLC1A7, SLC1A2, SLC1A3, SLC1A1
Column: fneur-10-01123.nxml--Types_of_VGLUT
Caption: an important role in physiological glutamate homeostasis, neurotoxicity, and glutamatergic regulation of opioid tolerance (1**2**)  Distribution of excitatory amino acid transportersEAAT1EAAT2EAAT3EAAT4EAAT5

Paper: PMC6817614
